Paper: PMC3183091 (part 2 of 2)
Gene lists read by software from the paper's tables and supplementary files (Rummagene). Names were converted to human gene symbols, whatever the organism studied; row order is not kept.

Column: pgen.1002309.s007.xlsx-mRNA_data_anova_results-probeid
Caption: populations. Two-way ANOVA tests [6] detected more than 3,000 differentially expressed genes (p<10−5, FDR<1%, **Table S1**)  Differentially expressed genes in the newborn mouse auditory and vestibular sensory epithelia.(XLSX)  Click here for additional data file
Genes (2344): SLC6A8, SHISA2, S100A11, ITGA3, CD9, NRCAM, PDE4B, GAA, IFT80, JAZF1, UBXN10, HSPA12B, RFTN2, OTOR, XTBD1, RAB11FIP5, ITPR1, CNN2, FRMD4B, CRELD1, TCEAL6, DSE, SSX2IP, CTF1, WDFY1, MPRIP, FNDC7, CYP1B1, AXIN2, KIF26B, ELMOD1, SALL3, RORC, TGFB2, SDC2, RAC1, ANXA4, MCM3, PXN, GRHL2, RAB38, SMTNL2, SOBP, CORO1C, SMARCA1, PTPRQ, SERINC3, SYDE1, GUCY1A1, SRGN, CDH4, CCDC80, RSU1, DDX25, ACOT9, ERRFI1, HMGCS2, CERS4, SEMA5B, PPARGC1A, ARHGAP28, WSCD1, IGFBP4, SPON2, IFNAR1, GPD2, BEX3, SH3GL2, PKD2L1, GRP, SORCS3, ANPEP, TEAD4, RARRES2, RASA3, PLEKHG1, DNAI4, ELL2, PLSCR2, PPP1R13B, PARP14, FSTL1, RAB3IP, H2AC13, BSND, SCARA5, SLC12A2, FMN1, FHL1, NNAT, DNAJC5B, TRAM2, SYP, RHPN2, LMX1A, PGLYRP1, RAB35, VNN1, KCNJ8, MAP4K2, LGI1, RBP4, CYGB, LYPLAL1, POU6F1, NPY, TGFBR3, GJA4, COL6A2, PLXNA4, FZD1, LEF1, MYOF, SLC38A4, LRP1, GALNT16, H4C9, FGFRL1, ACVR1B, DYSF, LSS, PTPN13, NUDT4, PLEKHB1, ATOX1, COL23A1, TBX3, PLEKHA4, LRRN3, PLP2, EXOC6, NAB1, RTL6, TSPAN2, TECTB, NOX4, F2RL3, PCDH17, MCM4, FMNL3, SOX21, HEY1, FXYD1, AARD, ETV5, ETV1, COL4A1, PDGFRB, MSN, SEMA4F, ESRRB, LIMS1, PEX11A, PRCP, CYTH3, IGDCC4, WNT5A, SLC27A1, RHOJ, CIB2, OTOF, PYGB, LOXL1, LGI4, CDH19, ABCA9, AOC3, EVPL, PKMYT1, TPX2, VPS37B, FAM110C, COBLL1, GAS6, ATP1B2, NEK4, AXL, CAB39L, SLFN5, HTR1B, RAB11FIP2, EPDR1, KIAA1217, CLCNKA, HPCA, KYAT1, SLC39A6, MMRN1, GAP43, GNAI2, LRPAP1, ST3GAL6, CXCR4, OMD, FGFR2, FN1, ADAMTS9, DNAJB2, RGMA, RCSD1, CAPN5, CRTAC1, PDE7B, SLC39A8, SWAP70, WIF1, TNIK, PKP4, CAMK4, KIRREL3, PLTP, ANK3, SFRP5, HTRA1, MKRN1, NECAP2, NACC2, ZNFX1, OTOA, HMGB2, OTX2, PTPRB, SLC24A3, AP1S3, QKI, GHR, LITAF, TIE1, OLFML2A, STK25, LGR4, VLDLR, APBB1, FGD6, USP20, DYNLT2B, SARDH, IRX2, TMEM100, SEPTIN4, PLPP1, SLC1A3, CNP, NLGN2, ROBO4, MYL4, ZIC1, MAN1C1, GUCY1B1, CHL1, GAS1, UBA7, PPP1R16B, HSP90B1, OCLN, PROS1, ADAMTS19, CSF1, PLEKHF2, CLDN6, FHL2, AURKA, ALDH3A1, DRC9, S100A16, NT5DC2, CHCHD10, ACSL4, AURKB, OSBPL3, RAI2, LARP6, LPCAT1, BRI3BP, ARMCX3, CKS2, SNTB1, B3GALT1, HLF, ST3GAL4, ATP8B1, ARHGEF5, PTPN18, PAK3, B4GALNT4, ATP1A2, MSRB2, H4C4, GPRASP1, LPAR6, LY96, GALNT17, CCND1, ITPRIPL2, TOX, NKD2, ARL4A, GLUD1, PDE4DIP, NOS3, NEIL2, B3GNT3, SHE, FXYD5, SLC46A3, IGFBP3, LTBP4, HRC, ZCWPW1, FOXC2, DYNLT3, GSTZ1, SH3RF1, PDIA4, ELOVL4, LOX, ATP6V1B1, PLLP, MEGF6, MYH14, SCCPDH, SLC44A1, CLIC4, GJA1, WNK4, FNBP1L, CHPF, ASB4, ARHGAP19, GPR88, ARHGEF6, CLIC6, TFPI, SMARCD3, SIPA1, RERG, CDH20, DOCK1, AFAP1L1, TES, ENTPD1, CTSA, ITIH5, CMTM5, CALB2, RAPGEF3, PLCXD3, ST3GAL5, ATXN1, GRIK2, NFKB2, CHRNG, PLXND1, CDH11, RAB34, COL6A3, EPHB2, MYO10, CAPN6, SERPING1, IFITM2, TMPRSS5, SERPINF1, PARVB, MYCL, CDKL2, GJB6, NOD1, HOXD8, PAPPA2, CLDN19, PCP4, CHODL, RNF141, HAPLN3, SORBS1, SAMD14, B4GALT5, ALDH5A1, CILK1, SMOC2, PFN2, ABHD2, SNN, SGPP1, HDAC3, F11R, LARGE2, PRKCA, PON2, SPIRE2, TECTA, RHOBTB3, GPX2, EYA4, ARC, COL5A2, PDGFRL, CST3, HACD3, RSPO2, SCN2B, MGP, TMEM39A, UBXN2B, MSI1, CENPA, POU3F4, SPA17, CBX1, LYPD6, PKP3, SMARCD2, KCTD17, LMO4, ARNT2, CLDN3, IFNLR1, NCEH1, EMID1, PAWR, CD163, ADAMTSL1, RALGPS2, PCDH9, TBX18, CMTM8, KHDRBS3, UAP1L1, SLC7A1, CPEB2, LRRC4C, RASL11B, TSC22D3, NR2E1, PRSS35, TMEM119, DCLK3, GRXCR1, CDCA7, PSPH, CRABP1, VWA1, SYPL1, COL9A3, TMEM204, DBI, CHAF1A, CLSTN3, ADAMTSL2, ALDH2, EHD4, RNF149, RCN2, TRIM2, ADAMTS2, SLC29A1, MYH10, ZDHHC14, TIMELESS, SMARCA2, SALL4, RND3, GOLM1, GNGT2, HEPH, CRHBP, CYTH4, PCDHGB4, FES, DAPK1, ESPN, SMAD3, FOXF2, H2AC11, MUC15, TRIM13, PDLIM1, DSP, SEMA6D, DNM1, RNF5, TCEA3, LHFPL6, CCDC28B, EHBP1, CENPF, CADM1, TM7SF3, NRM, CSNK1G3, CASK, L2HGDH, H2AX, PCDH18, DRAM2, IFI30, PLA2G4A, KRT23, FRZB, HOOK1, ADRA2C, CLEC1A, LRRC8B, MATN1, LUM, SLC26A4, PLA2G12A, TRPV6, TXNDC5, APLNR, RNF213, LBH, OLFML2B, SPRED2, GLI3, TNFRSF19, TMEM134, MYT1, ANTXR1, DIABLO, TCP11L1, ITGA5, ARHGEF2, DCN, TPD52, SBK1, BDH2, SOD3, ITGB6, SCD, CLDN11, RNASET2, BBS2, JOSD2, CDH5, SH3BP4, DLX5, GGTA1, SLITRK1, CTSK, TOP2A, CEMIP2, GRAMD1C, SLC6A1, SOX18, IL17RB, REPS2, MMP17, LAMB2, OSBPL5, PGAM2, PIK3R3, GNB5, KLHL6, TBC1D22A, MAP3K11, CKAP2, ARHGAP25, GPR173, TTC28, DZIP1, ARHGEF19, SCNN1B, TMEM44, PTP4A3, GPRIN3, SIX2, LRRTM2, TPST2, ANTXR2, H2BC12, PROCR, KIF22, CLIP2, COL26A1, FLT1, BMPR1A, DOCK11, DMRTA1, CD34, CDH1, ARRB1, LAMC1, GDF10, PRSS8, DOCK6, VIT, RNF125, LGALS1, ACOT1, RPRML, EFNB2, DPYSL4, PRKCH, BMPR2, MCM6, LMTK1, WASF1, KPNA2, UGDH, APH1B, AHNAK, DUSP6, CCDC85B, TPST1, SNURF, CTNNA2, LIMD2, SLC15A2, CLDN23, LRRC8C, MMP11, CTSF, FGD5, RHOBTB1, CALD1, FBXO5, ENPP2, CYB5R3, PFN1, RGS3, FBLIM1, SH3YL1, SLC25A36, CCN2, RFLNA, PVALB, RGS2, SPP1, DENND2B, NCAPD2, IFT140, RBP1, PCOLCE, HK1, TMEM53, TMEM132C, GNG11, CDS1, FEZ2, GPC1, NCAM2, PRNP, NKX6-1, SLC6A6, ENG, SORBS3, PCDH20, COL9A2, LMAN2L, TIMP3, AQP11, ECM1, ZDHHC7, SLC6A14, CYP11A1, TRIP6, CCDC3, EMP3, UBE2E2, NR2F2, CD200, UNC5C, AIFM2, MAP2K1, LRRN1, PCYT1B, CFAP52, PRKAA2, STT3A, CALCRL, DAPL1, ETS2, GAS7, CYB5R1, SLC17A6, CCNYL1, MYD88, TEK, SIPA1L2, TMEM184C, VWF, ITGB4, RIPPLY3, DUSP16, MTARC2, SGO1, SDC3, BEX1, AMIGO2, RARB, PCDH12, SCARA3, PCGF5, TLCD5, MREG, DUSP14, NRN1, ADGRL3, RNASEH2A, CES3, DPT, PCOLCE2, CDH18, MAMDC2, SYNPR, SSBP2, IL17RD, CLDN8, MXRA8, MPZL2, H3C6, CDIPT, LCP1, EFS, GMNN, SMAD5, SEMA6B, PIK3CB, SOX2, CHRNA4, SSU72, OC90, PPFIBP1, CHST7, CDK17, GPX8, GNB1, COLGALT2, BICC1, ZC2HC1A, RTN1, FBXO2, THSD7A, COL16A1, H2BC14, PTGES, ARAP3, ELMO1, CRELD2, LGR5, ABCG5, NEK1, FAM171A1, SESN3, GMDS, CBARP, BMX, ALDH1A1, CACNA2D1, PDE2A, EGFLAM, PTGDS, PTGIS, FGF10, CAPG, GRIA3, PRRG4, BBS4, MAD2L1, ITIH2, PLAAT3, RPRD1A, EHBP1L1, PNPLA6, TIMP2, USH1C, SLC35F5, SLIT2, PPP6R1, MYADM, EEIG1, MME, ICAM2, GLTP, MLF1, SSBP4, ESAM, PIH1D2, CLDN7, MGST3, GRIP1, HIC1, SNX3, FSCN1, HSD3B7, MACROD1, ARAP2, P3H2, MECOM, ZKSCAN1, NTRK3, DNAH5, PALLD, HDAC7, ST6GAL1, H2AC12, CARHSP1, ZHX3, TLCD4, CNMD, MIDN, ILDR1, TNFRSF21, GIMAP4, PEG3, CDCA2, STAU2, MKI67, STMN2, SMAD1, GRIK1, FZD10, YWHAH, SGCD, MMP15, RASIP1, CRYM, NHERF2, SDC4, MAPK11, FAT4, SERTAD4, NCAPG2, SYT1, ASPM, GALNT2, TIPIN, ERGIC1, TMC7, AGR3, CYB561, INSR, WNT7B, CTSH, ADAM17, MEGF9, SLC26A7, ARHGDIB, IRF9, LYVE1, HS2ST1, KCNK2, MBP, HADHB, KLK8, TANC1, SOX10, PRC1, FOXG1, RIPK4, LRRC49, SEMA3E, ATP1A1, HMGA1, TNK1, EPCAM, TMEM26, EFHC1, RGS16, RBM47, IFI44, PAX2, HSPB6, CMBL, DCT, GLT8D1, KIF21A, CAVIN2, BZW2, FAM171B, PTPRJ, MOSPD1, TOPBP1, DOCK9, ARPC1B, PGRMC1, PALM, FLYWCH2, EPHX2, KREMEN1, PCNA, ATP1B3, PLEKHG3, MCC, DHFR, NRARP, TRPM3, CCNA2, PTPRS, VSIG2, COL4A2, ATG9B, APLN, VAMP8, LSAMP, ABCG2, NME7, TSPAN33, FAIM, SETD7, KLC1, CHRDL1, BTBD3, ITGA4, IRX3, ORMDL3, ATAD2, MLLT3, CYB5A, ADGRL4, TNS3, SH3GLB1, SCARB2, LTBP3, PGM5, GPR155, ABI3, PCCB, NIBAN1, NME3, GNG10, ACOT7, TRIM16, MAGED2, WFDC2, MCF2L, SLC27A2, LAMA1, ST8SIA2, S100A6, CNKSR1, H1-5, ESYT1, SLC39A10, CKB, ST6GALNAC2, LAMA5, CD164L2, TLL1, SLCO2B1, VGLL3, PAK2, PLEKHG2, P2RX3, NEDD4L, UBTD2, MNS1, ZNF219, CDO1, KLF2, CUEDC2, TM6SF1, FAM20A, KLHL2, NCAPG, IRX5, DEPDC7, IQGAP1, SAMD5, PHACTR2, MANBA, RPRM, ISCA1, TMEM184A, SLC1A4, CDH6, PEBP1, ITGB5, THSD7B, STXBP2, PDLIM4, DIP2B, SLC22A3, SLC27A6, S100A13, SYTL4, CNRIP1, WIPF1, SHC4, CD93, ZFP36, SLC14A1, SERPINB9, SQOR, ZPLD1, FKBP9, CAVIN3, NHS, AEBP1, CCND2, DDOST, LXN, LRRC4, ARRDC4, OCRL, KCNJ2, DGKH, H2AC21, VTN, NELL1, RAB36, UBL3, SNX10, SEC14L2, VCAM1, HSPA4L, TANC2, CDC50B, ESM1, PRICKLE1, DENND2A, KLHL13, TTYH1, SNED1, MOCOS, PODXL, ATP10D, TMIE, UBASH3B, SPECC1, PRDM4, SLC35B3, AUTS2, ITGA10, TUBB6, ARHGAP24, BNC2, SOX17, IAH1, MICAL1, CSPG4, PIK3R1, ITGBL1, CFAP45, ADAMTSL4, VEGFA, MAPK8IP1, P3H3, PLCH1, JAM2, NMI, PLS3, GATA2, AQP1, OSMR, HHEX, PMP2, SEPTIN11, GLCCI1, TBC1D9, UHRF1, P2RX7, ADAMTS4, KCNA6, ACER2, S100A1, TNFSF12-TNFSF13, HOMER2, FBXO27, MSC, DES, DEGS1, ADGRA2, TMEM184B, CAV1, KCNAB2, GDF11, NKAIN2, FGF9, TCF15, PIP5K1B, CDCA3, PCP4L1, B2M, CERCAM, SASH1, MDGA1, SPINT1, UGT1A10, GAS2L3, SDCBP, RBP7, NOX3, LYPD1, GINS2, LMO3, ST3GAL1, ADIPOR1, PKN1, CLDN5, NDRG1, DYNC2H1, MFAP4, MRPL4, SPC25, SEMA3G, SLC7A11, TMEM167A, CCNB1, HOXA2, TCF19, BACH2, OLFM1, PHYH, ACTN1, DLK2, BPIFB3, CCDC50, STK38L, CYYR1, KIF5C, CELF2, CFH, TPCN1, DENND3, GNG2, REEP3, OCM, ADAM15, SAMHD1, TENM4, COL8A2, EGFL8, STON2, GLI1, EGR3, PARD6G, SAMD9L, NR1I4, BEND5, ACADSB, SEMA4B, LY6E, SLITRK2, BIRC5, FZD6, CGNL1, ZEB1, BCL11A, PGM2L1, COL3A1, CYFIP2, SPIRE1, ABCD3, ARFIP1, LYPD6B, ELK4, CXCL12, ENPP1, NES, GPRASP2, LRRC27, SNAI2, ADAMTS12, NTS, DTX3L, S1PR1, PFKP, WDR1, SYNRG, TAMALIN, APOLD1, SMARCA5, INCENP, ART3, TACC1, HLX, SNRPB2, APBB2, KIF11, FKTN, PPM1L, DIXDC1, GCNT1, SGO2, PLAGL1, BOK, MFAP3L, SLC13A4, PKNOX2, CDC42SE1, SVEP1, CD24, SHROOM2, PLA2G7, P2RY1, KRT19, ACVRL1, AKTIP, SLC43A2, CHTF18, CPE, CALML4, ZNF423, KTI12, ATG7, ADGRG2, GPM6B, COCH, GBP3, BPIFC, TAFA4, RRAGD, VAMP3, CHAF1B, GAMT, ANKRD50, FLNB, MOXD1, HSPA12A, DOK4, SPOCK2, TNNT1, SLC66A2, SPRY2, SEMA3F, PPA2, EPHB1, DIRAS2, CRACR2B, HIGD1A, GRB10, AFAP1L2, TNFAIP1, STX6, CADM3, RAD51, DLX2, MIF, NPR3, CERS6, SH3TC2, FAM110B, PLEKHA1, CD109, LYPD2, GCNT2, ATP2C1, DUSP4, TMSB10, PERP, GDPD5, MRPS6, PCCA, CXCL14, GNA14, PLXDC2, EBF1, MYO5B, DDR2, ABCA3, RAPGEF5, SHISA5, PICALM, LRP4, GYPC, RALB, WNK2, GRAP, SPOCK1, OSTF1, SATB1, THSD4, VIM, CHST2, TTR, NET1, OXR1, ALCAM, DYNC2LI1, ZDHHC21, RNFT2, PPIL6, SLC35F1, CDON, SPINT2, ST14, TMOD1, MRO, RNPEPL1, CRISPLD1, ADAMTS17, PALMD, IL1R1, FAM131A, HS6ST2, PDS5B, GPCPD1, FZD7, UCHL1, BMP7, PGM1, RSPH1, PPL, MEF2C, VWC2, RALY, IGSF11, WWTR1, CHST10, EPHA3, IGF1, CD8B, CLDN12, TIMP1, SIPA1L1, PRKD2, IGFBP2, SSC4D, GPX3, GGA2, RNASE4, GPIHBP1, NUP210, SYT15, PLXNA2, DAB2IP, NTRK2, REEP1, FLT4, SULF1, KIT, CXADR, LIMCH1, GATA3, SOX11, RNASE1, DRC3, SGPL1, MFAP2, NPTX2, NFIX, ACTN4, AKAP12, PITPNM2, SCARF1, KANK2, PAQR7, FNTA, C2CD4C, CCDC120, UGP2, CPXM2, TSPYL1, ENO2, GPC3, H4C16, RBPMS, TSPAN8, GALNT6, GBP4, GPR37, NAP1L1, CLIP3, EPAS1, IRS2, NCALD, ID2, SKP1, PTPN1, ACBD7, MTERF4, NEDD9, H2AC20, DNER, SPINK5, FXYD6, CLIC1, OAZ2, SEPTIN9, THRB, ILK, PTPRZ1, PRKAR2B, STARD4, PDE1A, IMPACT, FARP2, SCARF2, RABGAP1L, ANKFN1, SFXN1, STAB1, ATP2B2, CSRP2, NEFL, MARCKS, RETREG1, TNFRSF1A, GLUL, PTPRG, CLEC14A, MORN2, MEIS2, H4C12, GJC1, FRMD8, ADRA2A, MAP3K1, ERAP1, RAI14, LAYN, CRABP2, GM2A, ADAM9, HOPX, FAM124B, ADAP1, SRGAP3, NEFM, RAMP2, CASP8, TAGLN2, GPC4, COL5A1, CAP1, MAP4K4, IGF2BP2, PDGFC, SFRP1, KCTD12, LSR, SCARB1, BICD1, NEBL, ARL6IP5, SLC2A1, KLF7, ARL4C, CPQ, TSPAN13, CDC42EP2, PEA15, CPM, ITGA8, SHC1, MAGEE1, MPZL1, TPM1, TPD52L1, PLPP2, RAPGEF4, CLDN9, TM4SF1, MAGI3, HS3ST3A1, GIMAP5, MYH8, NDRG2, IFITM1, CPNE8, CHST1, ADGRA3, LMO7, KANK3, RASAL2, F2R, GIMAP1, GALNT15, CLSPN, PAFAH1B3, DYNLRB2, E2F1, KLHL21, EBF2, FRK, SMTN, FLI1, ITGA6, B4GALT4, DLX1, VSTM2A, ESRP1, BMPR1B, SVOPL, S100A9, DYRK2, NRP1, BEX4, LRRC8A, SPSB4, E2F2, TWIST1, CLEC3B, MEOX1, BCAS1, OLFML3, FABP7, ITLN1, RHOU, PLEKHG5, ATP10B, ARHGEF9, ERBB3, TACR3, PPM1B, FZD3, SH2D3C, SLC17A8, STK32A, RRM1, PRDM1, PTPN12, MVP, SOX5, EGFL7, POSTN, PRX, CIB3, NDN, DKK3, LBR, GSTA3, RHOV, EMILIN2, SLC35F3, NID1, FLRT2, ITPKB, ARPC3, H2AC15, CAV2, SOD1, TALDO1, MAF, IGSF3, DNAH11, MKX, NUSAP1, TDRKH, ANXA2, SLC44A3, FOXM1, GFI1, CD248, KCTD1, SOSTDC1, UPP1, SPARC, ISL1, PALM2AKAP2, TMTC1, MED10, TCF4, ANXA11, TUFT1, TAS1R3, PMEPA1, LRP8, LDLRAD3, SLC30A1, KCNE4, USHBP1, TMEM51, NRXN2, SEMA3C, STAP2, VCAN, TWF2, LPAR4, PLEKHH2, CREB3L4, P4HA2, MYO1E, CCDC125, FBLN1, TMTC2, MACROH2A2, TRAF5, PDZRN3, ZNHIT6, PPP2R2B, SFRP2, CBR3, KLHL4, PDGFRA, ANXA1, PLK1, SNRK, KLF9, MYO6, MATN4, PPIC, NRP2, SYTL2, ARHGEF15, GRB14, MRPL19, MPZ, GPT2, TSHZ2, LGALS9, ARHGAP27, TLN1, S1PR3, MAGED1, FMN2, NME5, FOXQ1, NTN3, CRYAB, ABTB2, PAK4, CRIM1, MID1IP1, HDGFL3, OXCT1, CPA4, EDN1, ANXA3, TUBB, CNTN3, SREBF1, ELF1, FOXD1, KLHL26, COL4A5, MBOAT2, GAL3ST3, DHH, FRMD6, ROBO1, HELB, DOCK7, TRIP13, WNT7A, BMP4, COX7A1, ITPRID2, PDIA5, DEPTOR, THSD1, EPYC, PDGFA, CLCN3, ZFHX3, SCG2, SLC30A10, TMPRSS3, PRKG1, LTBP1, ELL3, NBL1, FOXC1, MEGF10, MDH1, SLCO1C1, FZD2, TPBG, ASGR1, OTOG, NUPR1, RAB15, LPGAT1, ITGB8, GNB4, CEP55, KCNA1, SERF1A, RANBP3L, NHERF1, LEPROT, RAB31, DAB2, INHBA, NFKBID, LAMA2, ISL2, CHST9, RHOC, TSPAN18, TSHZ3, HPRT1, MCTP1, IGF2, PRKCE, MCOLN3, ITGB3, FXYD3, NEGR1, MDK, RGL1, PECAM1, STOX1, LRIG1, CSPG5, GCHFR, SPOCK3, GJB2, NTNG1, MAOA, NEO1, ABAT, PKM, H2BC9, SLC7A7, TBC1D2B, DKK2, EFEMP2, EML4, BCL7A, ARHGAP29, ALDH1A2, ROBO2, SV2B, H1-4, PEAR1, TMEM38B, FAT1, SPRED1, IRF6, SHISA4, KNL1, CDH3, FAM13C, MAL, PRMT8, TEKT1, KCNJ10, COL2A1, TGFBI, SIL1, LRP10, ERG, NRROS, DGKZ, RORA, TSPAN5, HSD17B7, BHLHE40, CASP7, ITPR2, ELK3, CASKIN2, COL9A1, CPXM1, COTL1, NCAN, SP5, WNT3, MELTF, PLK2, HEY2, MFNG, GATM, FAM171A2, KRT18, DDR1, ADCY4, TRIM25, ACSS1, EDNRA, P2RY12, BTNL9, NETO2, SCHIP1, ENPEP, SLC44A4, NPTN, KIF26A, TNFSF10, EDNRB, TRERF1, KAZALD1, FA2H, HYCC1, VWA2, MFGE8, LHFPL2, GRK5, MFSD2A, PCSK6, PAM, FAP, EMP2, TCEAL5, COBL, SLC40A1, BNIPL, NOTCH3, ESPNL, VAT1, SORBS2, GJE1, LIG1, FOXD3, EBF3, TIAM1, APOE, MCM2, JAM3, NOSTRIN, THBD, RAPGEF2, PSMB10, SH3GL3, TMEM117, LINGO1, AFDN, RASSF3, SCAMP1, CCN4, ECE1, OCIAD2, JAK3, CNTNAP4, FLVCR2, CNTFR, DLG3, TCEAL9, LIMK2, TWF1, H4C1, NUAK2, CMTM6, ABHD14B, SEPTIN8, FEZ1, SERPINE2, LRG1, SRPX2, F2RL1, GBP6, MTSS1, NAALAD2, LRP11, STARD13, RRM2, PRPF4, EFNA1, ALDOC, RRAS, TPM4, P2RY6, CD151, GMFG, RELL1, MAL2, GAD1, EFHD1, IGFBP5, PMP22, PTN, S100A4, STX3, TUBB2B, GABARAPL1, STARD8, ABLIM1, CDKN1C, LY6S, ADCY2, CRIP2, GALNT7, TMEM154, MTA2, BCL6B, VAT1L, H1-2, CAMK2N1, SLC1A2, EPHB4, CLDN22, OLFML1, CDC20, PSAT1, ARHGAP20, PIM3, KDSR, PTX3, VMO1, KLHDC9, NOTCH1, PSMB9, PXYLP1, ATP2B1, FLNC, TSPAN12, PTBP3, PLVAP, MRPS11, IFITM3, ITGA2, ADH1A, ABCC4, ADIPOR2, HSPB8, HEBP1, PRSS23, FADS2, MBOAT1, JAK1, WWC1, DLGAP1, PHLDB2, H2BC21, SPSB1, CELSR1, CASP4, ALDH6A1, CAMK2B, SH3PXD2B, NOTCH4, MEX3B, ANLN, TRIM47, DENND5B, SLCO3A1, CNTN6, IFIT2, HIP1, MKNK2, SEC14L1, SHD, HECW2, GDPD1, EPHA7, ACSL3, SUN2, TULP1, H3C1, PCDH1, FJX1, FUT4, TMEM123, GRK3, POU2AF1, ELOVL1, ARSA, RHBDF1, TCEAL8, SLC16A13, PDLIM5, SULT1A1, MAST4, LRP2, NDRG4, VAV3, SMOC1, EEF1A2, THBS1, GALNT10, SNAP91, LRP12, PLEKHA5, S100B, CAPSL, TLE1, GALNT3, DPYSL3, NIBAN2, OGN, PLP1, IER5L, INSL6, EMC9, ACSL5, H2AC4, SI, LONRF2, MYO1B, DHRS2, CHST11, CCN1, IQGAP2, AMIGO1, NEURL1, MARVELD2, DYNLL2, TOX3, SMPX, SNX24, CHST5, HSF2, ATF5, FKBP15, ACKR5, TCF7, ATP1B1, MYLK, SEPTIN10, GUSB, VASN, TMSB4X, ANGPT2, GCH1, KCNAB3, ANKRD37, SCG5, MMP2, PEG10, TPM2, DYNLT1, KIRREL1, ENC1, RNF145, CTNND2, SPARCL1, CD63, CNTN1, TACC3, ALAS2, PRSS12, IRS1, H1-1, COL15A1, RASSF10, FANK1, BTG2, GSTA4, SPATA6, SEMA3A, DDIT4, DPAGT1, RCN1, SOCS3, CYP26B1, XIRP2, IL33, SLC35E3, CTSS, MGST1, FLRT3, NOVA2, PCSK2, DAAM1, ZFP69, H3C10, PLPP6, ATP8A1, WASF2, RAB30, IGF2R, TOM1L1, HSPG2, ARPC1A, CHDH, PADI2, ST8SIA4, RECK, OAT, SLC38A5, CHST3, CIAPIN1, SPATA13, ANK2, NCAPH, ABHD4, NR5A2, DLL4, POP5, CP, IBTK, RBMS3, SEMA3B, RNF144A, RGS5, PACRG, KIF23, TGFB3, FADS1, KDELR3, GJA5, PON3, PF4, MMP16, CEP41, EMX2, DAPK2, NPR2, LPL, CDT1, LIMS2, KRT8, SOAT1, SUSD4, CARD6, YPEL2, CYBRD1, SIRPA, F8A1, LLGL2, SCRN1, RASSF2, RHOB, RSAD2, FMNL2, FKBP7, GLRB, LDB2, TTC7A, NKD1, CARMIL1, FKBP14, LMO1, KIF15, LGSN, PRICKLE3, CGN, ENPP5, TWIST2, BEX2, CHSY1, EMP1, OSR2, HECTD2, EFEMP1, C1GALT1C1, DAG1, STXBP1, STMN1, KDR, TAL1, ANO1, UNC5D, SH3BGRL2, C3AR1, KANK4, ARHGEF3, BGN, NOXO1, HS3ST3B1, STX7, GSG1L, SLC8A1, RAB25, FIGN, NFATC4, FSCN2, FKBP1A, DLC1, HMGN3, ADGRG6, GFRA2, FBP2, GIMAP6, ITM2A, FBXO32, NCAM1, RLBP1, EFR3B, ADAM23, LAPTM5, CRTAP, PPM1F, RASEF, ITGA1, SORCS2, DSTN, B3GNT2, COL1A2, PTPRD, NPY1R, EMCN, ZFHX4, LRFN2, INSC, PDK1, SIRT2, TNS2, SNX1, CD40, SPTLC3, FEN1, PAIP2B, SOX9, ICAM1, CDC42EP3, PLCE1, GAL3ST1, HEG1, ITPR3, IGFBP7, CABP2, ID4, H2BC15, PSIP1, GALM, CDH10, COL11A1, TWSG1, TSPAN17, TNC, TTYH2, CHST14, SLC3A2, ADGRF5, SLC6A15, KRTCAP3, LAMC2, PKN3, CFAP263, TJP1, IFNAR2, LMO2, PKD2, S1PR2, MGAT3, ADD3, PPP1R1A, GAS2, KCNK1, EIF2AK2, GRB7, IFNGR1, H2AC7, RAB3A, MID2, IER3, PRR15, ADK, KCNA2, DLK1, TRIM36, EYA1, MCM5, TULP4, SELENOP, TMCC3, IPO13, PFKL, PXDN, CTNNAL1, TRIM34, ARL8A, HSPB1, SPON1, RTP4, CLDN4, SCAMP5, HDAC11, FZD4, NHSL1, ARPC4, EPHA1, METRN, UNC13B, EXOC3L1, MOB1B, CAVIN1, EFNA5, TGFBR2, PAPSS2, TACSTD2, HDAC4, RXFP3, NUCB2, MCAM, SNCAIP, LIFR, PREPL, TSPAN14, RHOBTB2, RAP2A, OVOL2, MMRN2, MDGA2, PKIB, PROX1, PTPRK, SEMA6A, LRRC8D, SINHCAF, TEAD1, C1QTNF9, SGK1, FBXO7, SLCO2A1, FAM107A, PCBP4, SCG3, RASGRP3, ANTKMT, PIK3R6, FBLN2, CHRNB1, CTSL, ITM2B, KCTD10, PBK, ULBP1, COL6A1, TSPAN7, TMPO, SNAI3, AHR, ANXA6, VAMP4, KRT7, SH3BGRL3, SEMA7A, PCDH10, MACF1, DPYSL5, NFE2L2, ARHGAP18, PTPRF, PRRX1, EGR2, KANK1, NALCN, PAPSS1, CDCA8, JAG1, GOLGA8A, MMD2, RSPO3, LSM2, ELOVL6, ETS1, NID2, H3C4, UACA, TSPYL4, ZSWIM6, RASSF4, LRRFIP1, PRDM16, PLPP3, PROM2, CLXN, COL18A1, LMAN2, ZEB2, P4HA3, NAV1, MARVELD3, ODAD4, WFDC12, DTNA, GNA11, RALYL, SOX7, APCDD1, SIX1, H2BC11, COL8A1, GPER1, MYL9, LNX2, PLOD2, VAMP5
